Paper: PMC11850380
Gene lists read by software from the paper's tables and supplementary files (Rummagene). Names were converted to human gene symbols, whatever the organism studied; row order is not kept.

Column: fmicb-16-1543676.nxml-TABLE_1-Targets
Genes (17): PIAS1 LAT PRKDC RIGI IFNAR2 IRF7 IRF3 NOP53 SLFN5 MORC3 TSC2 ULK1 TRAF3 IFI16 TOLLIP BRCC3 TSG101
